Paper: PMC5517520 (part 11 of 64)
Source: Rummagene, which extracts columns of genes from supplementary tables. Genes are given as human symbols even where the study used another organism, and not in the table's order.

Column: 41598_2017_5960_MOESM5_ESM.xlsx-Supplementary_Table_5-Unnamed_43
Caption: (PKSP) search to identify novel putative substrates of these kinases. The resulting search produced 1234**5**  Supplementary Table 5
Genes (1594): CCND3, KIAA0319, DPM1, ZNF219, JPH3, DCK, INSRR, C16orf96, HOMEZ, PLEKHA4, ARHGAP44, ASCL2, IQSEC1, TMEM74, TMPRSS13, NHSL1, NACA, ADGRL3, TTLL3, ZNF511-PRAP1, CDK13, SH3BP1, RBPJ, RARA, PBX2, PLEKHG2, EXOSC5, FYCO1, OSGIN1, SYMPK, DCAF1, NRG2, NR4A1, WNK3, RGPD3, CARMIL1, MRC2, POLL, DOCK6, RYR1, IL4I1, KLF16, SMIM29, MTOR, TRARG1, BOC, VTI1B, BICRA, RPS6KB1, SHANK1, RSRC2, XIRP2, METTL17, MUC16, AXIN1, TNFRSF13C, BZW2, ANKHD1-EIF4EBP3, DMRTC2, BAHCC1, CLCN7, FAM114A1, BTBD2, IER5, CABLES2, NHLRC3, COL27A1, SLC2A11, RARB, VPS13B, ELFN1, SYN1, COP1, ZBTB47, KIF23, CSF3R, MICALL1, TOX2, CDC42BPA, NPTXR, GIGYF1, LCORL, TSEN54, ESS2, AGAP2, HP, PIK3C3, CHD3, SPEG, C1orf56, CLEC16A, MICALL2, RLIM, CLCN2, KAT14, NCCRP1, ADD1, SCLY, BAZ2A, VASN, FZR1, RGS12, PTPRC, NFATC3, HIVEP1, TANC1, MSS51, RETREG3, MAST2, NRBP2, NTRK3, C20orf204, ANKRD53, GTF2I, CNST, ANKRD17, TNXB, C1orf53, HUWE1, ATG2B, COL17A1, DACH1, PPP1R18, DCAF10, ANKS6, BRSK2, TSR3, ASAP2, MAP7D1, ADGRB2, TLE2, RALGAPA2, DBX2, DHX29, FLRT3, MYMK, TXNDC11, MSANTD2, DST, PRR7, SPEF2, SGCA, RASL10A, CORO7-PAM16, CGB1, ASIC3, CDON, ASPSCR1, AEBP2, MAP3K10, IER3, LRP2, HMCN1, PDILT, SNIP1, USP37, RNPS1, HROB, WIPF2, SCML4, COL6A6, SSTR1, ZIC1, CIC, OSBPL3, NDUFAF5, LILRB5, CCDC97, UCKL1, DAAM2, OBI1, ZBTB48, PRSS55, COL16A1, CEP20, NEK4, DISC1, EHHADH, MYO15A, SLC9A8, ZNF574, CRYBG2, ADAM12, SFXN3, GGNBP2, ZNF579, MICU2, WNK4, BRD2, TCTN3, NAALADL2, PEX12, KIAA1217, PLA2G3, PLPP6, KIF26B, TMEM200C, PARVA, GYS2, ASH1L, SOS2, OTP, RB1, LRRC37A2, SPATA31A5, ZC3H13, IL17RA, SETD5, ZAN, EVX2, COL3A1, SETD1A, CGB3, COL1A1, EPHB6, DMXL1, LAMA2, OR7C2, EP400, PRDM13, TNS3, COLQ, OC90, INPP5D, PRRC2A, RAI1, HMCN2, MFSD12, TLE3, NSUN4, ISL2, PRC1, CD68, PAM16, RGL4, ZNF683, NPAS3, XPO4, PRR5-ARHGAP8, CCDC39, PPP1R26, ZNF408, PTPN22, L3MBTL2, CREB3L2, PRKN, CDK2AP2, SMTN, CTTNBP2, SCAF4, PTPRU, SAPCD2, MAP1B, SNX19, ZC3H18, TOX3, ICE1, ADGRB1, CFAP119, CDC27, E2F4, DGKI, WIPF1, TEPSIN, DGCR6, LAMB1, SYNGR3, RUSC2, FAM53A, BCL3, MAVS, MARVELD2, ASXL2, TAS1R1, PYM1, ZIC5, VPS39, SPRR1A, TCERG1, VPS37A, IRS1, MSTO1, BRAF, PDE12, SMTNL2, DZIP1L, CSNK2A1, C9orf40, AKIRIN1, NR2E3, ZFHX2, FAM217B, MAPT, GBF1, ZNF511, KANK2, MBL2, ZNF446, IGDCC4, MTFR2, MESP1, GPR108, FOXB1, GPATCH8, PLPPR3, SH2B3, MCL1, PCSK1, PROB1, MSI2, GCC2, THAP7, DUSP10, REPS2, PDZD4, ARMH3, PLA2G4F, CPEB4, DDX3Y, BTBD18, DYSF, FHOD1, ELK1, MTF1, SRCIN1, MLLT10, TEDC1, IFT172, CLEC11A, NEUROG2, NFKB2, HP1BP3, CPNE6, GPRC5C, CYP27B1, OR7C1, CCDC74B, LIFR, APC, KMT2C, PARP14, MUC3A, RAD9A, TNFRSF10B, UBL7, NEURL1B, PLEKHA6, KIAA0586, C3orf22, EXOC3L1, RELA, LILRB3, LMTK3, AMBRA1, DOCK5, FOXI3, CDKN2AIP, RANBP2, KANSL1, PPP1R12A, ITGB2, CWC27, ANK3, PLXNB3, IER5L, MAP4K1, ZNF142, EFCAB8, COL14A1, IL6R, LHX8, MUC4, HELZ, NAF1, MAML1, ADCY6, RNF166, NISCH, TCEA3, VAX2, EXD3, PKMYT1, EPSTI1, FBXL6, SMO, ABCA2, ADGRG1, HLA-B, TCF7, POLA1, RBBP6, PRR14, CSNK1E, GLI4, SELENOV, TMC2, EIF4G1, CELF1, USP36, EML3, CACNA1G, WASF2, MTCL3, STBD1, RACGAP1, CRAMP1, PYCR2, C19orf47, TROAP, CAMTA2, GATAD2A, HR, CDCA4, EPN3, DDIT4, DDX31, POMT1, RTN4R, TSC2, AMOT, SERF2, FBXL19, MORC2, ZMYM6, BIN2, PTPMT1, FBXL22, RIMBP3B, NRXN2, CLEC20A, B3GALT4, CIZ1, EPN1, GRIK4, RBCK1, LILRA6, TRIM33, MYT1L, ZFP36, NOTCH4, ARID4B, GPR179, ADGRV1, GMEB2, SEMA3G, CCDC13, TNK2, TMEM132A, MED1, NUP214, SORBS1, FAM47B, TEX2, PDCD4, C4orf50, METTL22, CHTF18, MYO5A, GRAMD1B, SYNPO2L, COL4A3, NKX1-2, BRPF3, PCGF6, SRRM2, NPDC1, WNT6, CCDC34, SGSM1, KCNQ1, HMGCS2, GNAS, CIT, ZNF503, MUC5B, BAZ2B, CHRD, LTK, PRKAB1, PHC3, TCOF1, MAST4, GAS2L1, IRX3, EMSY, SLC4A2, MAP3K11, ARHGEF3, CEP120, ADM2, BCKDHA, TSLIG2, TCF3, PLCE1, EZHIP, CASR, FANCA, MAF1, TTBK1, CFAP61, DLX6, ACBD3, SLCO4A1, PRDM1, PRCC, ZNF575, SLC46A2, ZNF414, LRWD1, CLSTN1, NCR3LG1, PROSER1, PLEC, GLIS1, GRM5, MUC3B, PPM1J, TUT1, TBL3, FERD3L, MAP3K1, CYP2W1, CNPPD1, ARID1A, GJA3, COL12A1, MATK, ESPN, C18orf63, SCNN1G, PDGFB, HOXC4, MEF2B, RUSC1, EGR4, AJM1, CDT1, JPH4, MED13L, PPFIA1, PRR22, JPH1, BRI3BP, RTL4, NKX1-1, MPL, CHEK1, ERICH6, PHF1, MIGA2, KANK4, KLF11, TMEM181, FAM117A, ABRA, ZNF79, FOXO1, COL18A1, ARHGEF18, PHF21B, AP2A2, DOCK1, RGS14, MED26, CEBPA, LRRC26, FILIP1L, DCST2, FBXO42, COL6A3, COL2A1, TBX18, SEMA3B, KMT2D, FAM178B, LPIN1, LRRC37A, VSIR, ZNF444, SEMA4G, TBC1D10B, ANKRD12, DCP2, DOC2B, PPIP5K2, ZNF205, ESPNL, ARID1B, DTX4, HHIPL1, ZBTB20, SOX11, MLXIP, TNRC6A, CIMIP2A, CHIC1, SLC4A1AP, AAK1, COL28A1, RSBN1L, MRPL21, KDM6A, LTBP3, HCN2, DUS3L, FRMPD3, SPATA31A6, NHERF4, RITA1, GAB2, C2orf78, ALMS1, NPHP4, CSMD3, EFS, PHF23, SERAC1, GPR162, CSNK2A3, CRK, RPH3AL, EMID1, TMEM131, ENTPD6, LRRK1, OTOG, CXCL6, LBR, CABIN1, ANGPTL5, POM121, TMEM245, KCNMA1, RTEL1, CIPC, FOXD4, CACNA1A, KMT2E, RAPH1, VWCE, ACSF2, POU4F2, NCKAP5, KLF12, ITCH, DDX3X, PRG4, BMP3, AKIRIN2, PHLDB1, BCL6B, FMN2, DLX2, TMEM278, SUPT20H, BCL11A, KCNA3, KSR2, LYSMD2, PPP2R3A, DOCK7, MYRFL, FOXD1, SCRIB, HS3ST4, MYPOP, PTGR3, PDXDC1, RBM20, COL7A1, F8, SLC49A3, FAM110A, FAM110C, TOR4A, TMEM259, SCAF1, DIDO1, MLLT6, SEC31A, LAMP5, MUC12, BCL2L12, MCM4, IRX4, INHA, CENPA, SLC35G4, NUTM2F, PHACTR4, CSMD1, MACO1, NMRK2, PODNL1, SSRP1, NCOR2, BNC2, JADE2, AP2A1, MPRIP, MMP15, USH2A, PEAK1, CACNA1I, KRTAP4-16, EIF3F, SPATA31G1, MLXIPL, SORCS2, NLRC5, BUB1B-PAK6, MAMLD1, PLCB1, WAS, SH3GLB1, MECP2, GHRHR, IQCE, NINJ1, RNF182, CHRNA3, KLF6, HSPA12B, MAP1A, MADCAM1, ZNF385B, FOXK1, BACE2, RIPOR1, INCENP, IGFBP6, SPATA31H1, FILIP1, RNF213, GSDMD, CACNA1F, FAM47C, PIAS3, CDC25B, H1-10, ARHGEF26, SNRNP27, ZC3H4, USP21, RGL2, COL11A2, CUL7, RCSD1, TMEM201, PUSL1, SYNGAP1, USP49, PANK4, CEBPB, HCN4, ABCG5, NAV3, SSTR3, SCRT2, AKAP3, CGB7, PTPRE, ZBTB45, SEC62, SPTBN4, TYRO3, ARRDC1, MXRA7, ARHGAP33, DOK2, OTOA, RGPD5, ZEB1, MICAL2, SRM, MAN2C1, CFAP54, SEC16A, FBXO41, LSR, ZYX, PRKD1, SPHK2, ENPEP, ELK4, CUX1, TET2, NKAP, AHDC1, RIMBP3, GFI1B, THPO, SYNJ1, RTN1, TENT4B, USP6, LIG3, TRABD2B, GLIS2, SLC34A1, CAP1, TBX15, BCL9L, NRG1, PRRC2B, KRT35, MAST1, ZBTB4, BRSK1, RNF217, GRID2IP, UTF1, CMSS1, DLAT, L3MBTL3, NUTM2G, BATF, LTBP4, PPFIA3, MATCAP1, SUCO, NCOA3, PWWP2A, GPSM3, NFATC4, SSC5D, FYTTD1, DNAJC4, RALGDS, SIN3A, ZNRF2, CCNP, MAP4K4, DYRK1B, PARP1, MFSD6, ZNF580, CACNA1H, NR4A3, PPRC1, SAP130, KDM4D, ZXDC, THOC2, U2SURP, LPA, SEM1, SOCS3, SPICE1, VWA5B1, CBLB, HSD17B12, KIZ, SP5, SPATA31A3, ZNF418, NR1H2, SBF1, KLRG2, TRAF1, LGALS3BP, MAGEC3, SIK1, BAAT, DNAH17, TNKS, NACAD, PRDM6, TIGIT, WWC2, HOXA3, PPP1R3F, MCM2, MIDN, JMY, PSRC1, GMPPB, DGKK, FBRS, RGPD4, PDSS2, E2F2, PRR12, PPP1R15B, TBX20, ARHGAP20, CCDC9, FBXO10, RBMX2, POLR2A, MCOLN1, ZBTB2, PNCK, CEP170, DLGAP4, TAB1, P2RY2, KLF13, ADAMTS7, BIN1, SNAI1, INSM2, GRM1, TRIL, PODXL, NCOR1, EPOP, DACT2, PACS2, FMNL1, GATA3, KDM6B, ALKAL1, MNT, SH2D3A, KNDC1, PRR30, GTSE1, TRIP12, ZMYM3, C21orf58, FAM174C, GNAI2, ATN1, BORA, TIMM50, ACP7, IRAK1, ROBO2, GAK, SHE, RNF220, CNOT12, ZMIZ2, MANSC1, CROCC, ADCK5, SCYL2, APBA3, TRNAU1AP, SHROOM1, FOXO3, COL4A1, HOXA4, APC2, TLE4, FEZF1, CD74, FBXO40, CDYL, NAV2, SUMO3, DISP2, TEF, AMPH, SCEL, GTF3C2, EEF1B2, ZFHX4, NT5C1B, EVL, CCBE1, CORO7, MARCO, HEYL, ANO8, RAPGEF1, ZNF48, IDUA, MYO18A, KMT2A, CCDC177, KANSL3, ANO2, ZNF292, DMWD, ADD3, UBN2, OSBPL9, LURAP1, RRP1B, KCNC2, WWC1, HYAL4, SLC4A11, BCORL1, CCDC71L, NAV1, BCL2, FAM47A, CATSPERG, AGGF1, CREB3L1, GABRA6, ULK1, PROSER3, IRAG1, PERM1, DEFB129, BCL9, RPS16, TMEM86B, LIG1, TNRC6C, SMPD4, SPATA31C1, ALKBH5, TAF6, PPP1R35, CENPU, FHIP1B, ZNF648, RANBP9, AMBN, PRB4, PHC1, SNTG2, PSPN, SLAIN2, KIF15, SEZ6L2, SIPA1L3, UNK, USP31, HOXA6, RERE, ZNF318, ADD2, KIF12, RNF215, CAMSAP3, TBC1D4, SUV39H1, CDCA3, E2F8, ADRB1, ADAMTS19, DAB2IP, SETBP1, LRFN1, SCARA3, ROBO3, TNFRSF10C, SALL3, SPATA31A1, EFNB2, TCF4, SOX9, TRIM24, LAMP1, PIKFYVE, GRHL3, DENND2B, BAIAP2L2, STK36, KAT2A, OXR1, PKD1, MAEA, DENND1A, VEGFB, SRRM3, CGB2, ZBTB32, GRAMD2B, RANGAP1, ARHGEF40, C2CD2L, ZBTB22, TMEM214, DNAJC11, CLMN, SCARF2, CNGB1, USP47, MMP23B, PRDM8, MYLK, LRRC37A3, VPS9D1, YBX3, SLC2A4RG, PRRG3, HERC2, WWC3, RELL1, PLAAT1, CDC20, C11orf24, H1-5, ZMYM1, SEC61B, HSF4, USP32, RAB11FIP1, ETV1, SEC23IP, GAB1, SPRR3, LURAP1L, HERPUD2, ARHGAP17, NDEL1, MCTP1, SLX4, SATB2, SPATA31A7, MARCKSL1, NR4A2, ATP13A2, TNS2, PXK, PRAG1, RNF183, NFIX, MUC13, RBM7, B4GALNT4, ARHGEF15, ATF5, ABHD17A, IFFO1, GEMIN5, SSH3, NUP93, MTRR, MAP1S, GRIK5, DUSP8, JMJD8, MTSS2, REXO1, ZNF473, OTUD1, PPP1R15A, MCRIP1, NFRKB, SMARCA4, ATXN2L, CACNA1B, CCDC88C, BAIAP2L1, LIN37, PTHLH, TCF12, SPATA31C2, TGFB1, GP6, CDIP1, PUF60, SAMD1, TBC1D16, DCX, PPP1R37, PER1, PRB2, TGFBR3L, RSPH4A, PTPRCAP, CARF, COL11A1, URI1, CDC42EP5, ZNF335, SORBS2, PPP1R14C, GRB7, NSD1, NYX, FXN, RAD18, TJAP1, ZNF703, WDR62, MYC, KRABD3, FOLR3, SLIT2, ZNF583, ASIC4, STRADA, PLEKHN1, FOXC2, POU2F1, ARHGAP27, LAMC3, SRRM1, RUNX3, BTBD1, TEAD2, MICAL3, KIF1C, NIT1, DDX11, PPP2R2B, SPTAN1, SREBF1, BORCS8-MEF2B, TPRN, PDGFRB, TSHZ3, ZNF831, KCNC3, XIRP1, SGSH, CDC42EP4, ACOXL, RHBDL3, PAN3, FZD8, SENP6, ARID5B, TACC2, CREB5, ZEB2, ANKHD1, SMARCD1, PPP2R5B, MAP3K4, CD248, DCLK1, MAP3K21, TET1, SETD1B, WNK1, PFKL, ZCCHC2, PPP2R5D, SHANK3, ARHGDIA, COL4A4, RARG, HAVCR1, GGN, QPCTL, ZDHHC11B, NFYC, PPP1R14A, TACR3, DOT1L, NKAPL, DMRT2, CCDC174, PRRC2C, NOTCH2, FANCG, PTCRA, RRAS, FOXC1, MUC5AC, GNLY, CHD9, PTCHD3, BCLAF1, ELK3, BSN, DENND2A, CIART, NCOA7, PDCD6IP, SNX15, HTRA2, FUT4, GAS2, CCHCR1, ARHGAP4, NHSL3, RAE1, ADARB1, CD46, CUEDC1, UBE3C, EPB41L1, DBP, SP8, PHACTR3, RGPD2, PXN, DENND4B, PDE4A, GTF3A, DOP1B, C1orf50, CEP126, GAS2L2, TENT4A, MGRN1, PKN1, SMAGP, ROBO4, MUC19, SH3BP2, MMP21, NEU4, TRAPPC12, RNF223, SLC26A8, AJAP1, PRR23D1, RAB11FIP5, DXO, INPP5J, TSC22D1, MBD6, HCLS1, RFLNB, RAB40B, ZHX2, CDC42EP1, TICRR, ARTN, FBXL17, LIPE, ZBTB40, CCNT2, ZNF652, SASH1, AKT1S1, AKNA, PKD2, ADAM22, TRIOBP, TET3, AGAP3, E2F1, GMEB1, SHANK2, ARPC4-TTLL3, PLK5, ZFP36L2, CHAMP1, SPINDOC, POC5, ZFHX3, SNX33, RGPD1, PHRF1, API5, TOB1, C17orf100, NEDD4L, GOLGA3, SNX21, PAXBP1, INHBB, TRAPPC14, ASB12, NBEAL2, CLPTM1, MYBPC3, TIMM10B, TLK1, MAK, LRP10, UBE4B, NET1, HASPIN, NCAPD3, CBLL2, SPATC1, MTCL1, TEX35, RIMBP3C, MAPK8IP3, ATXN7, TRPC1, TRIP6, CBX6, LMOD2, TMEM266, SIM2, YY1AP1, PRDM2, SFPQ, RIN2, BEGAIN, KMT5A, SLIT1, EPS8L3, ZNF385C, EDC4, PRDM11, KIF21A, KIAA1671, ACD, IRS4, PTPRF, DNM2, BMPR1B, ZBTB7B, C4orf46, GRB10, FAM117B, TOX, BCAS3, BUB1, CCAR2, TECPR2, MUC7, NTSR2, MAP2, IRF5, CCSER1, MCRS1, ZNF358, RGPD8, KIFC2, PAXX, KSR1, PSD4, PALLD, TCF20, AGRN, CACNA1C, SCAF8, FDXR, HIVEP2, EVI5, LOC102724428, PRB1, CELSR1, TMEM132E, HEATR3, WDR46, NID1, EEF2K, C6orf136, PRR36, KLF4, SLC9A2, LMLN, VSIG10L, CYB561, ZNF532, CELF4, STAC, WDR90, STXBP5, CLEC19A, IRS2, COL4A5, SNCAIP, STK32C, ARHGAP8, POM121C, PKN3, SRSF4, XKR7, XKR4, MYO16, ZBTB12, CASKIN1, ASAP3, KMT2B, PLEKHG1, WIPF3, PAX8, OFD1, SLFN5, MYPN, SPEN, PABIR2, MLIP, DLG5, PLEKHA5, TTBK2, ADGRF3, PNPLA1, LENG8, DZANK1, KLHL1, HOXB2, CEP170B, KBTBD11, DOCK4, BRD8, ARHGEF5, NUTM1, KRT15, SF3B1, MGAM, ZBED4, NKX6-1, ZSWIM5, TTC9B, GON4L, HEATR6, IRAK2, PRDM15, SRCAP, CACTIN, HECTD4, TMEM80, CAPRIN2, LLGL2, FAM194C, CABLES1, SNPH, LONP1, TPR, STRN, ABO, ZFPM1, APBB3, RETREG1, VIPR2, MATN3, SYN3, WIZ, FOXS1, DNAH1, TNRC18, TAGAP, RNFT1, ASTL, PCLO, SETD2, MAST3, ZNF469, ZFYVE26, SRSF7, PRRT3, N4BP1, CPNE7, ZNF526, PCBP4, KCTD15, OSBPL8, SLC7A4, SZT2, MUC2, CHD8, FAM131A, MUC6, RB1CC1, EMILIN1, DACT1, ALPK3, FZD2, UBXN7, RPAIN, CD27, TSC1, KCNAB2, GPR153, CHD4, DEAF1, KANK3, C10orf90, SPATA31E1, DHX37, NRIP1, CAMK2B, AHCTF1, CDHR5, ARHGEF12, NUSAP1, TNS1, RBL1, PI4K2A, RGL3, MYO18B, KCTD18, PI4KA, ACLY, LRFN3, RAET1E, TFAP4, SLC30A6, OGFR, PPP4R3A, PRR23D2, RFXANK, NEO1, UTY, LILRA2, FRY, ARID2, KCNH3, MTIF2, NUBP2, WDFY3, STARD9, MGA, CCDC74A, SLC51A, HMGXB4, LARP4B, CEP85, UVSSA, SIRT2, PTPRG, BCOR, RFLNA

Column: 41598_2017_5960_MOESM5_ESM.xlsx-Supplementary_Table_5-Unnamed_45
Caption: (PKSP) search to identify novel putative substrates of these kinases. The resulting search produced 1234**5**  Supplementary Table 5
Genes (6): PHLPP2, PJA1, SPDEF, ZCCHC10, JPH4, POU3F1

Column: 41598_2017_5960_MOESM5_ESM.xlsx-Supplementary_Table_5-Unnamed_48
Caption: (PKSP) search to identify novel putative substrates of these kinases. The resulting search produced 1234**5**  Supplementary Table 5
Genes (33): NIPBL, CCNY, TMEM63B, MACF1, PLS3, LCP1, BTNL9, JPH2, ZNF620, FAT2, MCMDC2, SLC35A2, UBR1, TAGLN2, SEC22A, PPP1R2, BLTP2, DNAJC18, STAG3, R3HCC1L, TERF2IP, PRICKLE2, PRICKLE1, ZNF639, SHTN1, CDH23, MTUS1, DNAJC1, DENND5A, JPH3, ARL8B, SPEN, TCFL5

Column: 41598_2017_5960_MOESM5_ESM.xlsx-Supplementary_Table_5-Unnamed_49
Caption: (PKSP) search to identify novel putative substrates of these kinases. The resulting search produced 1234**5**  Supplementary Table 5
Genes (7): PRKAR1A, CDKN1B, ZNF507, TMEM69, FAT1, CCNY, NSF

Column: 41598_2017_5960_MOESM5_ESM.xlsx-Supplementary_Table_5-Unnamed_51
Caption: (PKSP) search to identify novel putative substrates of these kinases. The resulting search produced 1234**5**  Supplementary Table 5
Genes (1292): TEAD2, GPATCH8, URI1, PRMT3, MUC16, PHACTR3, SRPK3, SRRM3, STK36, BATF, RIF1, KSR2, TTN, NHSL3, FOXO1, ZKSCAN2, ARHGEF25, APBB1IP, ENDOV, REXO1, MSTO1, MAST4, PHC1, ELK3, GP1BA, RIMBP3C, MPL, REPS2, AFF1, NKX3-1, ARHGEF18, EEF2K, ATG2B, TOB1, IRF7, LHX8, LIG3, FOXN1, USP37, ATXN2, KLF16, OR7C1, SLC9A2, CLPTM1, CIC, AXIN1, ASXL2, RGPD5, FXN, CACNA1F, NHSL1, KIF15, UVSSA, TMEM108, MAP3K6, SAMD1, RITA1, SYNJ1, NCOA1, MYLK, KDM4D, POU4F2, ZNF446, NAV2, KRT73, SEZ6L2, MEI1, LAMP1, CEACAM4, CAMTA2, BRAP, RAB11FIP1, ZEB1, FYCO1, KMT2E, GAS7, CHRNA10, NAV1, CREBZF, SORBS1, UNK, YY1AP1, UBL7, ARHGAP4, HNF1A, NUBP2, FAM90A9, CDC42EP1, FOXA3, MCTP1, TGFBRAP1, TMEM131, MTOR, MAMSTR, TRIL, TNFRSF13C, MADCAM1, TAS1R1, ARHGEF40, DUS3L, TNFRSF10B, OTOG, ANKHD1, KMT5C, ESPN, VSIG10L, LPIN3, CHD8, ATP13A2, SH2D3A, HCN4, HOXB3, PRKD2, TNS1, RIPOR1, LRP8, KCNK10, LTN1, DIDO1, MAP1A, MLXIPL, CD320, DCLK1, C6orf132, ERN1, ZBED4, FAM86B1, BCL2, GTSE1, FNBP4, PPP1R37, NEO1, CBARP, CALCOCO1, COL4A2, MACF1, SNIP1, PRRC2C, CDC42EP4, WNT6, HEATR3, USP14, DGKK, H1-10, KMT2D, SMTNL2, TENT4A, HMCN1, TTBK1, C4A, SYT8, PAF1, MTIF2, PDSS1, FNDC1, ZMYM1, FAM90A14, SNAP91, ASTL, SORCS3, KNDC1, PPP2R5B, ANK3, NTRK1, NEURL1, SRCAP, MUC20, RREB1, WWC1, RGPD1, CACNA1H, PXN, CRH, EXD3, HERPUD2, C2CD4B, WDR55, SNAI1, PHF21B, ADGRL3, ZFHX2, NCOA3, CHIC1, ALPK3, CHD3, SNTG2, TTC7B, SHROOM1, GATA2, MED1, CUX1, PDE12, ING1, COL6A6, TRIM24, NUP93, ZPR1, MED13, EDA, FOXS1, PPM1J, GLIS2, RIMBP3, MYPOP, ZFHX4, SHANK2, JPH3, UBE4B, EHHADH, MUC19, FAM90A22, HECTD4, SLFN5, ZMYND8, RELA, UNG, NPTXR, FMN2, ASPSCR1, UTY, ARID2, THRAP3, PLXNB1, ASCL2, CD68, LBR, SENP6, FZR1, PITPNM2, GPX4, SPATA31C1, KIF1A, CEP170B, KANSL1, MYO18A, CSMD3, MTCL3, AKNA, CNTNAP1, STK11IP, NUTM2G, TTC3, BIRC6, MUC2, ZNF467, DLX6, SUGP1, SLAIN2, TYRO3, GRM1, ATP10A, SMIM29, STON1-GTF2A1L, RADIL, AMOT, RARB, PRSS55, RIPK3, ADRB1, GGN, SCMH1, ZMYM3, CLEC11A, SNX15, CRYBG2, PSRC1, POLR2A, COL4A3, MUC12, MUC17, MAP3K1, MAP4K4, DDX11, BAZ2B, ZNF469, SEC24B, FAM90A10, ZNF526, DENND4B, BCL11A, GRHL3, FBRS, KCNMA1, SHKBP1, TRERF1, B3GALT4, RFX1, COL3A1, SNX30, CAVIN3, RTN4, ERICH6, MAVS, BLNK, MYO16, SYN1, MLLT6, COL6A3, NEU4, KMT2B, NCOR2, CBLB, TAMALIN, EMID1, DLAT, TEKTIP1, HIF3A, BICRA, PKMYT1, LAMB1, WNK1, KRABD3, DEFB129, MIDN, PCGF2, MCRS1, TFE3, RAD9A, DAB1, GGA3, PRPH, DPYD, KANSL1L, COL1A1, FOXO3, COLQ, FARP1, COL17A1, CAPRIN2, GRB7, TRIM33, PEX12, EEFSEC, FAM110A, TNFRSF21, STARD9, BPTF, PIANP, E2F1, AKAP6, STON1, PLCE1, ZNF653, AEBP2, SOCS3, STOML1, PROB1, PRB4, ATOH8, BRAF, LMTK1, EIF3F, RUNX2, SPATA31A7, ADAMTS3, DENND2A, GPR143, COL5A2, API5, DZANK1, ZNF335, TRIO, PODXL, RANBP3, DNAJC11, ENAH, PHF8, AGAP1, SCYL1, BRD2, TMED3, SGCA, IRS4, ARID3A, DISP2, SATB2, SASH1, NFIA, TRPC1, AKIRIN2, PTPA, COL27A1, TCEA3, SIPA1L3, ZC3H3, MLLT10, AMBRA1, SPATA31A3, KIAA1671, WHRN, CIART, SEM1, CYP27B1, WIZ, SPEF2, CENPV, TLK1, MYO18B, CIPC, EFNB2, TAF3, NEDD4L, C19orf47, NR2F1, BZW2, SPATA31A1, ZNF592, HIVEP2, LLGL2, CCDC177, DOCK7, KCNQ1, CDH6, CIZ1, BCL6B, TRIOBP, PDE5A, LRRC37A2, TENT4B, NPIPB9, TACC2, ATAD2, KANK3, ARMC5, GLCCI1, ASTN2, TMEM245, EVI5, CEBPA, BRI3BP, EPOP, PWWP2B, MICALL1, DHCR7, PHACTR4, COL4A1, EP300, MELK, GPSM3, SRRM1, BAHCC1, TPR, TET3, SEC16A, TARBP2, MFSD6, ANKRD34A, NPIPB15, SH3KBP1, GMEB2, CAV1, SLC51A, LRRC36, SOX9, ZNF48, NUP133, TNNI3K, CLEC19A, FBXW4, KANK2, SSC5D, SPICE1, COL18A1, TOX, RBMX2, SRPK1, DMWD, USP47, ARHGAP17, CCBE1, RSBN1L, GATA3, VEGFB, SLC36A1, ZNF511-PRAP1, ANKLE2, VILL, SETD2, TMEM80, CDCA4, ZFP36, NCOR1, ZBTB22, ATOSB, CDKN2AIP, UBAP2L, ABO, IL5RA, EPPK1, DPYSL2, MAPKBP1, DRD4, ZNF703, LRWD1, SCAF1, PAX8, MAP7D1, MPDU1, MARCO, MAP1S, RGPD4, GLB1L3, ZCCHC2, GAB2, METTL24, MLX, PACS2, PCK1, ATXN2L, ZNF692, ZNF142, VCPIP1, BRD8, RFLNA, PLA2G4F, SUV39H1, EIF4G1, INCENP, PLEKHA4, RIMBP3B, NAV3, TMEM259, DCAF10, VPS37D, PLEKHA6, SPATA31C2, PPP1R3F, ANKHD1-EIF4EBP3, SMARCA4, PPP1R26, GTF3A, ADCYAP1, FBXL19, GARIN5B, ASIC3, STRC, USP31, NKX1-1, RAPH1, CDC42BPA, PHF21A, SPATA31A5, ASAP2, CEP126, SOS2, DMXL1, BMPR1B, NSUN4, SNX21, PDLIM7, FAM90A7, SIX3, PKD1, TSC1, PLPP6, NPIPB6, PDE4A, CRX, SGIP1, CASKIN2, BCOR, NKAPL, LDB3, EVL, MTF1, OSGIN1, WIPF3, NUTM1, TMEM52, HHIPL1, PLK5, ARMH4, TRRAP, TANC1, ARHGAP20, H1-3, ANO8, SYDE1, FN1, FAM90A23, TCF7, SUPT20H, CCSER1, BRSK1, TNFRSF10C, BORCS6, NELFA, USP26, SLC7A4, BORA, SNCAIP, EYS, LRRC37A, DBP, NFIX, GLI2, SYNPO2L, CCDC78, RFLNB, FIGNL2, ZIC1, ZNF750, DCP2, ATXN7, AGBL5, CBX6, PCGF6, OGA, DOP1B, MRPL21, MAP3K11, XIRP2, MAP1B, NPDC1, HMGXB3, INPPL1, AAK1, SOX18, SFPQ, FAM90A8, FOLR2, FAM13B, KANK4, CABLES1, C18orf63, MEIS3, SH3BP1, KMT2A, PHC2, ANKS6, JPH2, SPATA31F1, SGSM2, GSTP1, KLF13, INTS3, TMEM121B, FSAF1, TBC1D4, ROBO4, COL8A2, PTPRCAP, FBXO42, KSR1, NTSR2, GAS2, MUC6, KLF6, NOTCH4, RPL3, ANKRD53, JUND, ATG4D, PRR19, PLEKHN1, MICAL3, MAP2, IRAG1, CACNA1A, GRIK4, ACD, NR3C2, NPIPB7, IRF5, SPATA31G1, SYTL2, TEF, ABCD4, STRADA, RNFT1, PPP2R5D, MAN2C1, NFATC4, ZBTB45, LTBP4, YEATS2, FAM117A, PRRG2, PKN3, ABHD17A, TIMCC, TOX4, PKN1, FAM149B1, ARHGDIA, NUDT18, LOXHD1, ZBTB48, EDC4, XRCC1, ACP7, ABCA2, MBL2, AGAP3, CPEB1, PLEC, NOL4L, RNPS1, RNF213, PLCB1, FERMT2, NIBAN2, C2orf78, BCL9, RCSD1, FOXB1, PAN3, UBE2O, OBI1, WNK3, C4B, MECP2, AHDC1, CNGB1, TBC1D17, AHCTF1, SLC4A11, CTTNBP2NL, SCAF4, NYX, TAF4, MAP3K10, SGSM1, TRIM46, RABL6, CRACD, ADARB1, TOX2, ACRBP, COL19A1, DACT2, AJUBA, INO80E, CARMIL1, RTN2, GRIK5, TLE3, ZIC5, SHANK1, FOXL2, GNAI2, HOXC4, NAF1, MAPK8IP3, KANSL3, KRTAP4-16, LRFN3, FBXO41, RUSC1, ARHGAP33, VWA5B2, PCBP4, MIOS, RALGPS2, BTBD18, KIAA1217, VWCE, IQCE, FOXK2, OGFR, GAK, MMP23B, CREB5, RAB40B, ZZEF1, ZNF503, ADGRF3, ALMS1, MYC, ZNF205, PLA2G3, BCKDHA, FILIP1L, SHANK3, SRSF7, GOLGA3, SCLY, GFI1B, RGPD8, NBEAL2, BCL3, EP400, NCOA5, PPP1R3D, NCAM1, NR4A1, GARIN3, ZNF831, EIF4G3, PHETA2, FAM110D, ICE1, GRID2IP, ZHX2, SLC6A13, NUMB, BCLAF1, CDC25B, PRDM2, CDCA5, MACO1, EFS, SIX2, CACTIN, LMNB2, LSM11, NINJ1, CD27, RGL2, DCLK2, LSP1, TRAPPC12, MXRA5, SYNE2, ANKS1B, ADAMTS13, NKX6-1, TOX3, ZNF652, SKOR2, SERPING1, SPHK2, AMPH, CDK14, PPM1H, SLC8A2, DOCK1, ZNF532, CNOT10, APLP1, P2RY2, PRDM11, NKX1-2, RAPGEF3, MAST2, NFIC, LRP2, CLEC16A, SPNS2, POU6F1, PDZD2, ZNF580, USP36, SLC2A4RG, FAAP100, MTSS2, CSNK1E, FHIP1B, COL14A1, ZFHX3, NFRKB, RIPPLY1, KDM6A, CABP1, KIF21A, EPN3, PLEKHG2, IL4I1, PNPLA1, MUC4, GAS2L2, SALL3, ZYX, SOX12, RGPD2, NCKAP5, METTL17, ZC3H18, CELSR1, CELSR3, COL12A1, SLC15A1, COL4A4, CAMK2B, RANBP2, NTSR1, CUEDC1, PTPRM, TMC2, TOPORS, TSC2, HACD1, RNF39, MUC3B, DOCK6, MUC5B, C1RL, CDIP1, FBH1, SYN3, CSF1, TMEM200B, R3HDM2, HOXA4, SYNGR3, FAM90A1, TTLL3, ARHGEF15, PRRC2A, PALM, CDT1, EXO1, HSD17B12, HUWE1, SAP130, BIN2, IER3, PRMT2IP, PCLO, ELF3, SETD1A, CACNA2D3, IER5L, CRB2, SLC9A8, PER1, DUSP8, DNAH17, FGF13, COL4A5, CHD4, ACLY, RTTN, WWC3, DACH1, ETV1, COL11A1, TNK2, MAPT, POM121C, NES, ZBTB4, ZNF683, ASH1L, RNF223, GRM5, CCDC137, YBX2, FMN1, SIRT2, VIPR2, BSN, C10orf90, NEURL4, THPO, CCDC74B, DCK, GSDMD, INO80, TMEM132A, RTN1, KLHDC4, AKT1S1, PWWP3B, SACS, CHTF18, KCNC2, PPP4R3A, PPP1R12B, NPIPB8, SRRM2, DUSP7, DHX29, PERM1, NFATC2IP, RAP1GAP2, TNKS, PDCD6IP, KCNQ4, TCF4, RGS20, ZMAT4, KAT14, C4orf46, H1-4, SORBS2, BAZ2A, NRXN2, FOXK1, ARNT2, CREB3L1, MMP11, FAM220A, FCAMR, SMPD4, TLE2, CELF4, ACR, TEPSIN, CEP20, CCDC74A, COL2A1, ZNF79, RAB11FIP5, CCDC88A, PRDM6, NACA, BTNL3, BUB1, ROBO2, ZFPM1, CIT, TTLL9, CCDC97, TMEM74, MUC3A, MIXL1, MYO15A, TJAP1, TMEM278, PPP1R18, HCN2, GAS2L1, POU2F1, CRCT1, EPB41L1, DENND2B, CACNA1C, EMSY, WNK4, AMMECR1L, ADAP2, NFATC3, SPTBN4, CDC6, HOXB4, NEUROG2, LMTK3, TNRC18, CENPA, ESAM, RANGAP1, PRR12, TSHZ1, SCNN1D, CREBBP, COL16A1, SMARCE1, TNIP1, POM121, CLIP3, ATP2B2, GBF1, KLF4, AJM1, EGR4, DCAF5, LRFN1, CEBPB, MPRIP, DRC8, PBX2, WASF2, HTT, BRPF3, PKD2, MSS51, CAMSAP3, NBAS, PHLDB1, MANSC1, GLIS1, TCERG1, ZNF575, ZNF512B, KCNH3, C1orf53, FIBCD1, ZC3H13, ZNF362, PROSER3, KIF21B, STAC2, INSM2, PCDH17, RGPD3, FERD3L, INPP5J, HR, AGRN, TBC1D9B, PHF2, ARHGEF26, SH3TC1, PRKAG2, B4GALNT4, ZNF644, TANC2, KIF26B, LYSMD2, PLTP, RHOBTB2, TTBK2, ELL, SCML4, FAM90A26, ZNF358, TSPAN10, KLHL1, ZDHHC11B, TWF1, KLRG2, PARP1, SSX2IP, TRIB3, UBXN7, FZD8, MUC5AC, PRSS41, RRP1B, SLCO4A1, RASGRP1, NUP153, SREBF1, MED13L, SCARA3, CIAO3, MCL1, MBD5, TTC9B, C2CD2L, MRPL27, UBAP1L, CDK2AP2, TBX15, CCDC102A, OXR1, NUP214, MARVELD2, CATSPERG, OLFML2A, ZNF292, KDM6B, AFTPH, RFX4, ADAM15, ADRM1, NIPBL, AMHR2, DNAJC4, GRAMD1B, EPN1, SCARF2, ZBED3, AACS, MYCBP2, ITGB2, CDC27, SMTN, MAP3K21, MAX, IRAK1, NYAP2, BAIAP2L1, NR4A2, CABLES2, CDX1, CBLL2, EML3, INPP5D, SEC31A, TSC22D2, LSM14B, CPEB4, GPR173, SLC49A3, IFRD2, STK32C, MLXIP, ZMYND15, JMY, TRIP12, NR4A3, NEURL1B, COL7A1, CHRD, RUSC2, DLG3, F12, SLC34A1, ADGRB2, GPR179, C8orf82, GAS6, UTF1, ATP2A3, HMGXB4, TMEM201, TBC1D10B, PRR36, PABIR2, LRRK1, STAC, MCM2, PPFIA3, ZNF444, ATG9B, GPR153, ARMCX2, LTK, ISL2, U2SURP, FUT4, SGPP1, PXK, ANKRD17, OR7E24, XKR4, CXXC1, SPATA31A6, ARID4B, LGALS3BP, ZNF583, TPRN, SLC30A6, HTRA2, SLX4, ZSWIM5, ARHGEF4, ROBO3, B3GNT8, SYMPK, NUTM2F, SEC14L1, ARPC4-TTLL3, C20orf204, SEMA3G, ARHGEF17, AFAP1, IER5, ARHGAP44, MAST3, ITCH, TEX2, PIM2, MED12, TSC22D1, FRAT1, CRTC1, DLG5, CABP4, UBQLN4, ZNF511, LRRC37A3, FAM53A, BUB1B-PAK6, MORC2, ADAMTS4, FYTTD1, RGL3, FPGT-TNNI3K, PPP1R15A, ATP2B1, SSTR1, ADAMTS7, XIRP1, SPATA31E1, KAT2A, PALLD, COP1, PKNOX2, MARCKS, BICDL2, MBD6, NTRK3, RNF166, CHD9, ZC3H4, TGFBR3L, AMMECR1, OTUD1, MGA, PNCK, TLE4, MCM4, ZFYVE26, RARG, PPP1R35, AGAP2, IRS2, DOK2, SDC3, RLIM, TOGARAM2, C4B_2, DZIP1L, SBF1, WIPF1, RPRD2, AKIRIN1, TNS2, CRY2
